Source: Rummagene, which extracts columns of genes from supplementary tables. Genes are given as human symbols even where the study used another organism, and not in the table's order.

Genes (9): ASAP2, ATM, BARD1, EIF4E3, EYA3, LRCH3, NOP14, SAMD3, USP4
Column: 12935_2023_3168_MOESM1_ESM.docx-2-GeneName
Caption: For the **1**  Additional file1: Table S1.The clinical information of patients undergoing RNA sequencing. Table S2.Key primers and oligos. Table S3. The top 10 significant circRNAs related to radiosensitivity. Figure S1. The role of circEYA3 in HCC radioresistance was validated through Western blot experiments. Figure S2. Western blot and qPCR experiments indicated that the overexpression of circEYA3 did not affect the expression of IGF2BP2 at the protein and mRNA levels. Figure S3. Bioinformatics analysis targeting the TCGA database revealed elevated expression of DTX3L mRNA in liver cancer compared to normal tissues

Paper: PMC10693171
